Gene lists read by software from the paper's tables and supplementary files (Rummagene). Names were converted to human gene symbols, whatever the organism studied; row order is not kept.

Genes (6): AMACR, BSN, C4B, CS, EEF1A2, FSCN1
Column: sensors-16-00009.nxml--Node_Type
Caption: maps the sensor nodes’ service delivery into energy awareness and network roles defined by **Table 1**  Mapping nodes’ service delivery into routing roles. CSN, conventional sensor node; STN, sensor tag node; BSN, base station node; RS, reader slave; CS, cluster slave; RM, reader master; CH, cluster headCSNSTNHSNBSNRouting RoleRSCSRMCHBS

Paper: PMC4732042
